Paper: PMC11383171
Gene lists read by software from the paper's tables and supplementary files (Rummagene). Names were converted to human gene symbols, whatever the organism studied; row order is not kept.

Column: jciinsight-9-180667-s017.pdf-0-ID; jciinsight-9-180667-s018.xlsx-FigS1A-Unnamed_0; jciinsight-9-180667-s018.xlsx-Fig2E-Unnamed_0; jciinsight-9-180667-s018.xlsx-Fig2F-Unnamed_0; jciinsight-9-180667-s018.xlsx-FigS2D-Unnamed_0
Genes (5): HDAC4, HDAC5, HDAC3, HDAC6, HDAC2

Column: jciinsight-9-180667-s017.pdf-22-CCR7
Genes (5): TNF, FAS, CD4, CXCR3, IL2
